Source: Rummagene, which extracts columns of genes from supplementary tables. Genes are given as human symbols even where the study used another organism, and not in the table's order.

Genes (19): RPS13, FAU, RPS25, RPS16, RPS17, RPS27, RPS23, PSMD1, RPS26, RPS20, RPS15, RPS19, HTR1E, RPS24, RPS5, RPS29, RPS18, RPS28, RPS21
Column: modified_supplemental_material_20260918_uiag058.docx-1-CINAHL

Paper: PMC13695462
